Paper: PMC3679152
Gene lists read by software from the paper's tables and supplementary files (Rummagene). Names were converted to human gene symbols, whatever the organism studied; row order is not kept.

Column: pone.0065546.s002.xls-Sheet1-Table_S1_Genomic_information_of_the_25_genes_referred_in_this_study
Caption: two for xlCORD. The associated genomic information of the 25 genes is listed in **Table S1**  Genomic information of the 25 genes referred in this study. This table listed the accession numbers of the genomic DNA, mRNA, and protein for each of the 25 genes. The information is based on human genome reference GRCh37.p10.(XLS)  Click here for additional data file
Genes (24): KCNV2 CACNA1F CNGB3 UNC119 PITPNM3 CACNA2D4 PRPH2 CDHR1 GUCA1A AIPL1 RIMS1 CRX CNNM4 ABCA4 PDE6C PROM1 RAX2 RPGRIP1 SEMA4A GUCY2D RPGR ADAM9 RDH5 CERKL
